Paper: PMC12664391
Gene lists read by software from the paper's tables and supplementary files (Rummagene). Names were converted to human gene symbols, whatever the organism studied; row order is not kept.

Column: mmc1.xlsx-S14-geneName
Genes (44): A4GALT, ALDH2, ANXA4, ART4, ASRGL1, CD200R1, CRYBB1, CXCL6, DNAJB6, DPEP2, ERAP2, FAM177A1, FIS1, FUT5, GCLM, GPC1, GPNMB, GUSB, IL6R, IL7R, KLB, KYAT3, LYPD3, MAPK3, MCCD1, MTHFS, NLGN2, NT5E, NUDT12, PDGFRL, PFKM, PLXNA1, PLXNA4, PREP, PSAPL1, SFRP4, SIRPG, SLAMF7, ST3GAL6, SWAP70, TMEM106B, UNC5C, UXS1, VWF

Column: mmc1.xlsx-S15-geneName
Genes (71): ADGRF5, ADH1A, AHSG, APOC1, ARPC1B, ASF1A, BET1, C4BPA, C6, CCDC134, CHI3L1, CST2, CTRB1, CTRB2, DUSP28, ECI2, EPHB6, ERAP1, ETFA, FUT8, GCLC, GLCE, GREM1, GSTM1, GSTO1, GZMM, HEBP1, HP, HRG, IL27RA, IL6R, IL7R, ITPA, KIAA1549L, KLB, LGALS2, LILRA5, LIMA1, MANSC4, MFGE8, MRC1, MYORG, NAXE, NMB, NPL, NT5C3B, PATE4, PCSK1, PCSK7, PDGFRB, PEBP1, POGLUT1, PROK2, PTK7, QPCTL, RPS6KA1, SERPINA11, SERPINC1, SIGLEC12, SIGLEC5, SIRPG, SMOC1, SNPH, SPINK7, SULT1A3, SWAP70, TESC, THBS2, UGDH, WARS1, XXYLT1

Column: mmc1.xlsx-S16-geneName
Genes (83): ACP1, AGRN, AKR1C4, ALCAM, ALPL, ALPP, ANGPTL1, ANGPTL3, APOE, ARPC1B, BRSK2, CBL, CBR3, CCDC126, CD58, CDNF, CFHR1, CROT, CST5, CTRL, CTSE, CTSS, DAPK2, DEFB4A, ECH1, ERAP1, FAM171B, FCRL4, FCRLB, FLRT3, FUT8, GFRAL, GZMM, HIBCH, IDI2, IGFALS, IL12B, IL1RN, ITIH1, ITIH3, KNG1, LY75, MANSC4, MAPKAPK2, MFAP2, MMAB, MTFP1, MYORG, NCF1, OXT, PACSIN3, PCSK7, PGP, PIGR, PLA2R1, PLXNB2, PMEL, POMGNT2, PPIC, PRTN3, PSG4, PTHLH, QSOX2, REG3A, RET, RNASET2, SAA2, SERPINA1, SERPINF1, SHBG, SMPD1, SNPH, SNX8, SRL, SULT1A3, TGFBI, TIMP4, TNFAIP6, TPST2, TREM2, TXNDC12, TXNL4B, XXYLT1

Column: mmc1.xlsx-S17-geneName
Genes (48): ACYP2, AGRN, AKR7A3, ALDH2, AMY2A, AMY2B, ATRN, BET1, CD8A, CLPS, CR1, CXCL16, EIF1AD, ERAP1, FAM177A1, FCGR2B, FCN3, FGF2, FLRT3, FUT5, GLTPD2, GM2A, GP6, HSPB1, IL15RA, IL5RA, IL6R, ITIH5, ITPA, KLK10, LEFTY2, LRP4, LY9, MAN2B2, MAPK13, MAPKAPK3, NCF1, NTN1, PROK2, PRSS27, QSOX2, RBM17, RPIA, SHANK3, SWAP70, TIMP4, TNFRSF14, TNFRSF1B
